Gene lists read by software from the paper's tables and supplementary files (Rummagene). Names were converted to human gene symbols, whatever the organism studied; row order is not kept.

Genes (6): CD74, CIITA, HLA-A, HLA-B, HLA-C, HLA-DRB1
Column: NIHMS1758707-supplement-11.xlsx-qRT-PCR-Human_Organoid_415
Caption: as ASCs (AD-specific cells, p < 1E-4 Mann-Whitney U [MWU] test) (Tables S3 and **S4**)

Genes (183): ABO, ABR, ACTN1, ADAMTSL1, ADGRG1, ADH1C, ALDH7A1, ANKDD1B, ANKH, AOPEP, APOLD1, ARFGEF3, ARHGAP18, ARHGAP44, ARHGAP8, ARHGEF28, ARID1B, ARID3A, ARID5B, ARL15, ASCL2, AUTS2, AXIN2, BAZ2B, BCAS3, BCL11A, BCL2, BPTF, CACNB2, CADPS, CAMK1D, CASK, CCND2, CD44, CDK6, CELF2, CEMIP, CERS6, CFTR, CHCHD3, CHRM3, CLDN2, COPG2, CPA6, CSNK1E, CUEDC1, CUX1, DACH1, DAPK2, DGLUCY, EHBP1, EHF, ELAPOR1, EPHA4, EPHB2, EPHB3, ETS2, FARS2, FERMT1, FGGY, FHIT, FOCAD, FOXN3, FOXP1, FRYL, GDF15, GLIS3, GOLIM4, GPHN, GPR15LG, GPR160, GPX2, GRAMD1A, GRIN2B, GRM8, GTF2IRD1, GTF2IRD2, GTF2IRD2B, HMGCS2, HOXB9, ID3, IGFBP2, IMMP2L, INPP5D, ITGA6, JARID2, KANK1, KAZN, KCNQ1, KIF13A, L1TD1, LDLRAD4, LEFTY1, LGR5, LGR6, LIMK2, LRMDA, LTBP1, MAML3, MAST4, MECOM, METTL15, MID1, MLEC, MLXIP, MT-ATP8, MTSS1, MYB, MYO10, NAALADL2, NAV2, NEBL, NFAT5, NFIA, NFIX, NOTCH1, NOX1, NR6A1, NUCB2, OLFM4, OSBP2, PCCA, PDE4A, PHC3, PIK3R1, PLCB4, PLPP3, PNISR, PPM1H, PRKN, PRUNE2, PTPRD, PTPRG, PUM1, QTRT1, R3HDM1, RAD51B, RALGAPA2, RASGEF1B, REG1A, REPS2, RERE, RNF43, RPS4Y1, SAMD12, SATB2, SCMH1, SELENBP1, SEMA5A, SERINC5, SET, SHANK2, SLC12A2, SLC44A3, SMAD6, SMARCC1, SNTB1, SOX4, SPINK1, STK38, SUSD1, SYMPK, SYNE2, TBC1D5, TGFBI, TMEM176B, TMTC2, TNRC6B, TRABD2A, TRIM2, TRIO, UBAP2, UGT2B17, WNK2, WWOX, ZBTB20, ZBTB38, ZFHX3, ZFP36L1, ZKSCAN1, ZNF704, ZNF827, ZNRF3
Column: NIHMS1758707-supplement-13.xlsx-ASC_vs_SSC_Clusters_DiffExp-Gene
Caption: stem cells from the same individuals (Figure 2D; Figure S2D; Tables S4, S5, and **S6**)

Genes (189): ABCC1, ABR, ACTN1, ADCY3, ANKH, AOPEP, APOLD1, ARFGEF3, ARHGAP8, ARHGEF28, ARHGEF3, ARID5B, ASCL2, ASTN2, AUTS2, AXIN2, BACE2, CACNB2, CADPS, CCND2, CD44, CD81, CDK6, CEMIP, CERS6, CFTR, CHCHD3, CHRM3, CLDN2, CSNK1E, CUEDC1, CUX1, DAB2, DACH1, DUOX2, EEPD1, EHBP1, EIF3B, EIF3D, ELAPOR1, EPB41L2, EPHB2, EPHB3, EPHB4, ETS2, FBL, FERMT1, FHIT, FMNL2, FUT8, FXYD5, GALNT6, GDF15, GLIS3, GMDS, GPRC5A, GPX2, GRAMD1A, GRIN2B, GRM8, GTF2IRD1, HMGA1, HNRNPA1, HOXB9, HSP90AB1, IFITM2, IFITM3, IGFBP2, IMMP2L, IMPDH2, INPP5D, ITGA6, JUN, KANK1, KCNN4, KCNQ1, KIF13A, LAMB1, LCN2, LDLRAD4, LEFTY1, LGR5, LGR6, MARCKSL1, MECOM, MLPH, MSI2, NAALADL2, NEBL, NFAT5, NFIA, NFIX, NHS, NOB1, NUCB2, OLFM4, PACS1, PCNP, PCNX2, PDZK1IP1, PITPNC1, PITX1, PLCB4, PLEKHA5, PLPP3, PMEPA1, PPM1H, PRUNE2, PTPRD, PTPRG, PUM1, RAB11FIP3, RACK1, RAD51B, RBFOX2, RNF43, RPL10A, RPL12, RPL13, RPL13A, RPL14, RPL18, RPL23A, RPL24, RPL26, RPL27A, RPL29, RPL3, RPL31, RPL32, RPL35A, RPL36, RPL36A, RPL37, RPL37A, RPL4, RPL41, RPL7A, RPLP0, RPS12, RPS14, RPS15, RPS17, RPS19, RPS2, RPS20, RPS3, RPS5, RPS6, RPS8, RPS9, RUNX1, S100A11, S100P, SAMD5, SETD5, SH3D19, SHANK2, SLC12A2, SLC6A6, SMARCC1, SMYD3, SNTB1, SOD3, SORBS2, SOX4, SPINK1, STXBP6, SYMPK, TBXAS1, TCF20, TEAD1, TGFBI, TGFBR2, TIMP1, TKT, TMEM63A, TMTC2, TP53, TRIM2, TRIP6, TTYH3, YAP1, ZBTB20, ZBTB38, ZFP36L1, ZKSCAN1, ZNF703, ZNRF3
Column: NIHMS1758707-supplement-13.xlsx-ASC_vs_NL_Clusters_DiffExp-Gene
Caption: stem cells from the same individuals (Figure 2D; Figure S2D; Tables S4, S5, and **S6**)

Genes (182): ADGRG5, AFF3, ALDH1B1, APCDD1, APEX1, APOLD1, AQP1, ASCL2, ATOH8, ATP5MC2, BASP1, C12orf57, CACHD1, CD200, CDHR1, CLCA1, CPA6, CTNNA2, CYP4X1, DACH1, DEFA5, DEFA6, DMPK, DPEP1, DPP10, DTNB, EIF3D, EIF3F, ELAPOR1, ELMO1, EPHB2, EPHB3, ERG, EYA2, FBL, FMOD, FN1, GABRB1, GMPR, GRAMD1A, H4C3, HES6, HMGB2, IFITM2, IFITM3, IMPDH2, IRX3, ITGA9, ITLN1, ITPR2, KANK4, KCTD16, KDM2B, KLK1, KLK11, L1TD1, LARGE2, LDHB, LEF1, LEFTY1, LGR5, LRMDA, LRP4, MCM7, MEX3A, MKI67, MLXIPL, MUC12, MUC5B, NAP1L1, NEURL1, NKD1, NOP53, NOTCH1, NOTUM, NRXN3, NUPR1, OSBPL1A, PDZRN3, PHGDH, PHLDA1, PLA2G2A, PLEKHB1, PMFBP1, PRAC1, PROX1, PRSS23, PTK7, PTMS, PTP4A3, QPRT, RAB11FIP3, RAB15, RACK1, REG1A, REG3A, REPIN1, RETNLB, RGMB, RNF43, RPL10, RPL10A, RPL11, RPL12, RPL13, RPL13A, RPL17, RPL18, RPL18A, RPL23, RPL27A, RPL28, RPL29, RPL3, RPL30, RPL31, RPL32, RPL35, RPL35A, RPL36, RPL36A, RPL37, RPL37A, RPL38, RPL39, RPL7A, RPLP0, RPLP1, RPLP2, RPS10, RPS11, RPS12, RPS15, RPS16, RPS17, RPS18, RPS19, RPS2, RPS20, RPS21, RPS25, RPS27, RPS28, RPS3, RPS4Y1, RPS5, RPS9, RPSA, RUBCNL, SEMA3F, SERPINA1, SHF, SHISA6, SHISA9, SLC24A3, SLC25A6, SLC6A6, SLC7A5, SLCO3A1, SMAD9, SMOC2, SMTN, SNRPD2, SORBS1, SORBS2, SOX4, SP5, SPINK4, SRGAP3, ST6GAL1, STEAP1B, STMN1, TESC, TMEM150C, TTC39C, VSNL1, WFDC2, WNK2, YPEL1, ZG16, ZNF581, ZNRF3
Column: NIHMS1758707-supplement-13.xlsx-ASC_Subcluster_0_DiffExp-Gene
Caption: stem cells from the same individuals (Figure 2D; Figure S2D; Tables S4, S5, and **S6**)

Genes (190): ABCC3, ABLIM1, ADGRA3, AFF1, AGAP1, AGBL4, AKAP13, ANK3, ANKH, ARFGEF1, ARHGAP26, ARHGEF28, ARHGEF3, ARID1B, ARL15, ASH1L, ATP11B, ATP8A1, ATXN1, BCAS1, BIRC6, BTBD9, C1orf21, CA12, CADPS, CAMK2D, CAMKMT, CAPN8, CARMIL1, CASK, CD2AP, CDC42BPA, CERS6, CFTR, CHD9, CHPT1, COG5, COP1, DENND1B, DENND4C, DGKH, DIAPH2, DIP2B, DLG1, DOCK1, DOCK5, EHBP1, EIF4G3, ELF1, EML4, EPB41L2, EVI5, EXOC4, EXT1, FAF1, FAM135A, FBXL17, FBXO34, FGD4, FHIT, FNDC3B, FOXP1, FRYL, FUT8, GALNT7, GLIS3, GMDS, GNAQ, GPR160, GRHL2, HERC4, HNF4G, IMMP2L, IQGAP2, JMJD1C, KANSL1, KDM7A, KIF13A, KIF13B, KMT2C, LARGE1, LGR4, LIMA1, LPP, LRBA, LRRFIP2, MAGI1, MAGI3, MAML2, MAML3, MAP2K5, MAP3K13, MAP3K5, MAP7, MBNL1, MCTP2, MECOM, MED13L, MID1, MLLT3, MT-ND2, MT-ND5, MT-ND6, MTUS1, MYO1D, MYO6, N4BP2L2, NAALADL2, NBEAL1, NCOA2, NCOR1, NFIA, NHSL1, NKAIN2, NPIPB3, NPIPB5, NR3C2, NUMB, PARD3, PARD3B, PATJ, PAWR, PCCA, PDE4D, PDE8A, PEAK1, PHACTR2, PIGZ, PIP5K1B, PKN2, PKP4, PLCB4, PLCE1, PLD1, PLEKHA5, PLEKHG1, PNISR, POF1B, PPARG, PRELID2, PRKCA, PRUNE2, PSD3, PTK2, PTPRG, PTPRK, RABGAP1L, RAD51B, RALGAPA1, RALGAPA2, RAPGEF5, RASA2, RASAL2, RBM47, RBM6, RERE, RPS6KA3, SAMD12, SH3D19, SH3RF2, SLC35A3, SLC44A3, SLMAP, SMYD3, SPIDR, SPRED2, SSH2, STK39, STXBP5, STXBP6, SUCLG2, SYTL2, TACC1, TAOK3, TBC1D5, TCF12, TCF7L2, TGFBR2, TMEM117, TMTC2, TNIK, TNRC6B, TRAPPC9, TRIM2, VPS13A, WWP1, ZBTB20, ZCCHC7, ZFAND3, ZSWIM6
Column: NIHMS1758707-supplement-13.xlsx-ASC_Subcluster_1_DiffExp-Gene
Caption: stem cells from the same individuals (Figure 2D; Figure S2D; Tables S4, S5, and **S6**)

Genes (192): ACADVL, ACTB, ACTG1, AGPAT2, AHNAK, ALDH2, ALDOA, ANXA11, ANXA2, AOC1, APLP2, APP, ARF1, ARPC1B, ARPC2, ARPC3, ATG10, ATP1A1, ATP5F1B, ATP5MC3, ATP5MG, ATP5PO, B2M, BCAP31, BTF3, CA12, CALM1, CALM2, CAP1, CAPG, CCSER1, CD24, CD59, CD63, CD9, CDH1, CDH17, CEACAM5, CFL1, CHCHD2, CHCHD3, CIB1, CKB, CLDN4, CLDN7, COX4I1, COX5A, COX5B, COX6A1, COX6C, COX7A2, COXFA4L3, CST3, CSTB, CTNND1, CYSTM1, DDR1, DUOX2, DYNLL1, EEF1A1, EIF1, ELF3, EPCAM, ETHE1, FABP1, FAU, FLNB, FTL, FXYD3, GNAS, GNG5, GOLM1, GPA33, GPRC5A, GRN, GSN, GSTP1, H3-3A, H3-3B, HINT1, HLA-A, HLA-B, HLA-C, HMGCS2, HSPA1A, HSPB1, ID1, IFI27, IL1RAPL1, ITGB4, ITM2B, ITM2C, JPT1, JUNB, JUP, KRT18, KRT19, KRT20, KRT8, LDHA, LGALS3, LGALS3BP, LGALS4, LMNA, LRATD1, LRP10, MAN2B2, MAPK3, MGAT4B, MGLL, MGST3, MICOS10, MUC13, MVP, MYH9, MYL12A, MYL12B, MYL6, NIBAN2, NME2, OAZ1, OCIAD2, PABPC1, PCBD2, PCNP, PDLIM1, PDZK1IP1, PFN1, PGK1, PHGR1, PIGR, PLAC8, PLEKHA7, PLP2, PPIA, PPP2R1A, PRR13, RAB25, RAC1, RBFOX2, RHOA, RHOC, RPL15, RPL19, RPL26, RPL27, RPL27A, RPL34, RPL36AL, RPL41, RPL8, RPLP1, RPLP2, RPS24, RPS26, RPS29, RPS8, S100A10, S100A11, S100A6, S100P, SAT1, SELENOW, SERF2, SERINC2, SLC25A5, SLC44A4, SOD1, SPINT2, SQOR, SRP14, TAGLN2, TMA7, TMBIM1, TMBIM6, TMEM141, TMEM176A, TMEM176B, TMEM59, TMSB4X, TPI1, TPT1, TSPAN1, TSPAN3, TSPO, TST, TXN, TXNIP, UBC, UQCRQ, VAMP8, YWHAB
Column: NIHMS1758707-supplement-13.xlsx-ASC_Subcluster_2_DiffExp-Gene
Caption: stem cells from the same individuals (Figure 2D; Figure S2D; Tables S4, S5, and **S6**)

Genes (195): ACTB, ACY1, AGPAT2, AGR2, AHNAK, AKR1B10, ALDOA, ALDOB, AMN, ANPEP, ANXA11, ANXA2, AOC1, ARF1, ARPC1B, ASS1, ATP6V0B, B2M, B3GALT5, B4GALT1, BRI3, BSG, CALM1, CAMK2N1, CAP1, CAPN1, CAPN8, CCL15, CD59, CD63, CD82, CDA, CDC42EP5, CDHR2, CDHR5, CDKN1A, CEACAM1, CEACAM5, CES2, CFL1, CHMP2A, CIB1, CIDEC, CLDN4, CLDN7, CLIC1, CLTB, COX8A, COXFA4L3, CREB3L1, CST3, CSTB, CTSD, CTSE, CTTN, CYB5R3, CYSTM1, DGAT1, DHCR24, DHRS9, DYNLL1, EDF1, EFHD2, EMP1, ETHE1, EZR, FABP1, FBLIM1, FCGBP, FLNB, FXYD3, GCNT3, GDPD3, GIPC1, GNA11, GPA33, GPRC5A, GSN, GSTP1, GUCA2A, GUK1, HKDC1, HLA-C, HSD17B2, IL1R2, INAVA, ISG20, JPT1, KDELR2, KRT18, KRT19, KRT20, KRT8, LAD1, LDLR, LGALS3, LGALS4, LMNA, LPCAT4, LRP10, LYPD8, LYPLA2, MALL, MAP2K3, MAPK3, MDK, MEP1A, MGLL, MGST3, MICAL2, MIDN, MISP, MOGAT3, MUC12, MUC13, MUC17, MUC2, MUC5AC, MVP, MYL12A, MYL12B, MYL6, NDUFA1, NHERF1, OAS1, PDE4C, PFN1, PHGR1, PHLDA2, PI3, PKP3, PLAC8, PLCD3, PLEC, PLLP, PLXNB2, POLR2L, PRDX6, PRSS3, PTK6, PTTG1IP, QSOX1, RABAC1, REG4, RHOC, RNPEP, RRAS, S100A10, S100A11, S100A14, S100A16, S100A6, S100P, SDCBP2, SEC13, SELENOW, SERF2, SERINC2, SERPINB6, SFN, SLC25A1, SLC25A5, SLC44A4, SLC67A1, SLC6A8, SLPI, SMIM22, SPINT1, SPINT2, SURF4, TAX1BP3, TFF1, TFF2, TFF3, TIMP1, TM4SF1, TM4SF4, TMBIM1, TMEM120A, TMEM45B, TMEM54, TMSB10, TMSB4X, TPM4, TSPAN1, TSPAN3, TSPO, TST, TUBB4B, TXNDC17, UBA1, UBC, VAMP8, VILL, ZG16
Column: NIHMS1758707-supplement-13.xlsx-SSC_vs_ASC_Clusters_DiffExp-Gene
Caption: stem cells from the same individuals (Figure 2D; Figure S2D; Tables S4, S5, and **S6**)

Genes (195): ABHD2, ACTB, ACTN4, ACY1, AGPAT2, AGR2, AHNAK, AKR1B10, ALDH1L1, ALDOA, ALDOB, ALS2CL, ANPEP, ANXA11, ANXA2, ANXA4, ARPC1B, ASS1, ATP13A2, B4GALT1, BACE2, BAIAP2L1, BCL2L1, BRI3, C6orf132, CAP1, CAPG, CAPN1, CAPN8, CD59, CD63, CD82, CDA, CDHR2, CDKN1A, CEACAM1, CEACAM5, CEACAM6, CFL1, CHMP2A, CIB1, CIDEC, CLDN4, CLDN7, CLIC1, CLTB, COL17A1, CREB3L1, CSTB, CTSE, CTTN, CYB5R3, CYSTM1, DGAT1, DHCR24, DHRS9, EDF1, EFHD2, EHD1, ELOB, EMP1, EPB41L2, EPHA2, EZR, FA2H, FHL2, FLNB, GALE, GCNT3, GDA, GDPD3, GFUS, GIPC1, GJB3, GPRC5A, GSN, GSTP1, GUK1, HKDC1, HSD17B2, IL1R2, ISG20, ITGA3, ITGB4, JPT1, JUP, KRT18, KRT19, KRT20, KRT8, LAD1, LCN2, LDLR, LGALS3, LMNA, LRP10, LRRFIP1, LYPLA2, MALL, MAP2K3, MAPK3, MDK, MGST3, MICAL2, MIDN, MISP, MLPH, MOGAT3, MUC13, MUC17, MUC2, MUC5AC, MYEOV, MYL12B, MYO1C, MYRF, NHERF1, NQO1, OAS1, OCIAD2, PDIA4, PDZK1IP1, PFN1, PHLDA2, PI3, PITPNC1, PKM, PKP3, PLAC8, PLAUR, PLCD3, PLEC, PLLP, PLXNB2, POLR2L, PRSS3, PSAP, QSOX1, RABAC1, REG4, RHOC, RPL36AL, RRAS, S100A10, S100A11, S100A14, S100A16, S100A6, S100P, SACK1H, SDC1, SDCBP2, SDR16C5, SEC13, SELENOW, SEMA4B, SERF2, SERINC2, SERPINB1, SERPINB6, SFN, SLC37A1, SLC67A1, SLC6A20, SLC6A8, SLPI, SMIM22, SURF4, TAGLN2, TFF1, TFF2, TFF3, TIMP1, TM4SF1, TM4SF4, TM4SF5, TMBIM1, TMED9, TMEM54, TMSB10, TMSB4X, TNFRSF21, TNK2, TPM4, TSPAN1, TSPO, TST, TUBB2A, TUBB4B, TXNDC17, UBA1, UBC, VAMP8, VILL, WWC1
Column: NIHMS1758707-supplement-13.xlsx-SSC_vs_NL_Clusters_DiffExp-Gene
Caption: stem cells from the same individuals (Figure 2D; Figure S2D; Tables S4, S5, and **S6**)

Genes (187): ACTN1, APEX1, ARFGEF3, ARMC9, ATP2C2, ATP5F1A, ATP5MC1, ATP5MC2, CCT2, CCT7, CD44, CD81, CD99, CFTR, CHCHD3, CLVS1, CSF1R, DHRS4, DHRS4L2, DMAC1, DTWD2, EBPL, EEF1A1, EEF1B2, EEF2, EIF3B, EIF3D, EIF3F, EIF4B, ELAPOR1, EPB42, EPHB2, FBL, FHIT, GMDS, GPHN, GPI, GPX2, HNRNPA1, HNRNPC, HOXB9, HS3ST4, HSP90AB1, HSPD1, IDH2, IFITM3, IGFBP2, IL6ST, IMMP2L, IMPDH2, KCNN4, KCNQ1, LDHB, LEFTY1, LHFPL3, MECOM, MICOS10, MLEC, MT1E, NACA, NFIA, NFIC, NME2, NOB1, NPM1, NUCB2, NUCLEOLIN, OLFM4, PABPC1, PAICS, PARK7, PCNP, PEBP1, PHB2, PLPP3, PPIA, PPP1R1B, PRPF19, PTMA, PTPRG, RACK1, RAN, RANBP1, RBFOX2, RPL10, RPL10A, RPL11, RPL12, RPL13, RPL13A, RPL14, RPL15, RPL17, RPL18, RPL18A, RPL19, RPL21, RPL22, RPL23, RPL23A, RPL24, RPL26, RPL27, RPL27A, RPL28, RPL29, RPL3, RPL30, RPL31, RPL32, RPL34, RPL35, RPL35A, RPL36, RPL36A, RPL37, RPL37A, RPL38, RPL39, RPL4, RPL41, RPL5, RPL6, RPL7, RPL7A, RPL8, RPL9, RPLP0, RPLP1, RPLP2, RPS10, RPS11, RPS12, RPS13, RPS14, RPS15, RPS15A, RPS16, RPS17, RPS18, RPS19, RPS2, RPS20, RPS21, RPS24, RPS25, RPS27, RPS27A, RPS28, RPS29, RPS3, RPS3A, RPS4X, RPS5, RPS6, RPS7, RPS8, RPS9, RPSA, SERBP1, SET, SF3B5, SLC12A2, SLC25A6, SLC35F1, SLC35F2, SND1, SNRPD2, SNRPF, SNU13, SRM, ST6GAL1, STEAP1B, TACC1, TCEA3, TGFBI, TIMM13, TKT, TLN2, TMTC2, TOMM22, TRABD2A, UQCRH, WNK2, YBX1, ZNF141, ZNRF3
Column: NIHMS1758707-supplement-13.xlsx-SSC_Subcluster_0_DiffExp-Gene
Caption: stem cells from the same individuals (Figure 2D; Figure S2D; Tables S4, S5, and **S6**)

Genes (194): ABHD2, ABHD3, ACTB, ACTN4, ACY1, AGPAT2, AHNAK, AKR1B10, ALDOB, ANXA11, AOC1, ARPC1B, ARPC2, B2M, B4GALT1, BAIAP2L1, BCAS1, BRI3, CA12, CAMK2N1, CAP1, CAPZB, CCSER1, CD59, CD63, CDA, CDH1, CDH17, CDHR2, CDHR5, CDKN1A, CEACAM1, CEACAM5, CEACAM6, CES2, CFL1, CGN, CHMP2A, CHMP4B, CLDN3, CLDN4, CLDN7, CLIC5, CLSTN1, CLTB, COL17A1, CTNNA1, CTSD, CTSE, CTTN, CYP3A5, CYSTM1, DHRS9, DNM2, DST, ECE1, EFHD2, ELF3, EMP1, EPCAM, EXOC6B, EZR, FA2H, FABP1, FBLIM1, FHL2, FLNB, FXYD3, GCNT3, GDA, GIPC1, GPA33, GPRC5A, GRN, GSN, HERC4, HKDC1, HLA-C, HNF4A, HSD17B2, ID1, IFI27, INAVA, ISG20, ITGB4, ITM2C, JOSD1, JPT1, JUNB, JUND, JUP, KIAA1671, KLF6, KRT19, KRT20, KRT8, LGALS3, LGALS4, LHFPL2, LIPH, LITAF, LMO7, LRP10, LRRFIP1, MALL, MAPK3, MEP1A, MGLL, MICAL2, MIDN, MISP, MUC12, MUC13, MUC17, MVP, MXD1, MYH14, MYH9, MYL12A, MYL12B, MYL6, MYO1D, MYO1E, NHERF1, NR3C2, OAS1, OGDH, OPTN, PEX26, PHGR1, PIP5K1B, PLAC8, PLCD3, PLEC, PLS1, PLXNA2, PRDX6, PRKCD, PRR13, PRSS3, PSAP, PTPRH, PTTG1IP, QSOX1, RAB7A, RAC1, RHOC, RHPN2, RIOK3, S100A10, S100A6, S100P, SCNN1A, SDC1, SDCBP2, SEMA4B, SERINC2, SFN, SLC16A3, SLC44A4, SLC67A1, SLC6A8, SLC9C1, SMAD3, SNX9, SPATS2L, SPINT1, SPINT2, ST14, TAX1BP3, TCF7L2, TFF1, TJP3, TM4SF1, TMBIM1, TMBIM6, TMEM127, TMEM45B, TMEM54, TMPRSS2, TMSB4X, TNFRSF21, TPM4, TRANK1, TSPAN1, TSPAN3, TSPAN8, TST, UBC, USP53, VAMP8, VILL, ZFAND3, ZFP36
Column: NIHMS1758707-supplement-13.xlsx-SSC_Subcluster_1_DiffExp-Gene
Caption: stem cells from the same individuals (Figure 2D; Figure S2D; Tables S4, S5, and **S6**)

Genes (176): ABCG1, ABHD4, ACHE, ACOX1, ACSF2, ACY1, ACY3, ADAMTSL1, ADH1C, ALDOB, ANKFN1, ANO7, ANO9, ANPEP, APOL1, AQP3, AQP7, AQP8, ARSA, ATL2, ATOH1, B3GNT6, B4GALNT2, BEST2, BEST4, BMF, BTNL3, C1QTNF12, C8G, CA1, CA4, CA7, CACNA1E, CAMK1D, CAPN11, CCL5, CD247, CD3D, CD52, CDHR5, CDKN1A, CEACAM7, CHP2, CKB, CLCA1, CNTFR, CNTN4, CPQ, CYBA, CYP27A1, DEFB1, DHRS11, DISP2, EDN2, EFNA2, EPB41L3, ESPN, FABP1, FAM3B, FCGBP, FGD2, FGFR2, FXYD3, GCNT2, GDPD3, GNLY, GPR153, GPR15LG, GRIN1, GUCA2A, GUCA2B, HBA1, HBA2, HBB, HEPACAM2, HMGCS2, HSD11B2, HSD3B2, HSPB1, IGFBP3, IGFBP4, ISG15, ITLN1, KCNMA1, KIFC3, KLK1, KLK7, LCN2, LGALS9, LGALS9C, LYPD8, MDK, MEGF6, MELTF, MFNG, MOGAT2, MS4A12, MT-ATP6, MT-CO1, MT-CO2, MT-CO3, MT-CYB, MT-ND1, MT-ND2, MT-ND3, MT-ND4, MT-ND4L, MT1E, MT1F, MT1G, MT1H, MT1M, MT1X, MT2A, MUC17, MUC5AC, MYO15B, N4BP3, NAAA, NAT8, NCOR2, NDRG1, NEURL1, NICOL1, NR1H4, NTRK1, OTOP2, PDE9A, PHGR1, PHLPP2, PI3, PLAC8, PPP1R14C, PRAP1, PRSS23, PSCA, RASD2, REG4, REP15, RGL3, RGS2, RGS6, RNF180, S100A4, SCNN1B, SECTM1, SERPINA1, SLC26A2, SLC26A3, SLC37A2, SLC51A, SLC6A8, SLC6A9, SMIM5, SPIB, SPICE1, SPINK4, SPNS2, SUGCT, SYNPO, TESC, TFF1, TFF2, TFF3, TM4SF4, TM6SF2, TMEM176A, TMEM176B, TMEM37, TPSB2, TUBB2A, TYMP, UGT2B17, URAD, VWA1, ZG16
Column: NIHMS1758707-supplement-13.xlsx-SSC_Subcluster_2_DiffExp-Gene
Caption: stem cells from the same individuals (Figure 2D; Figure S2D; Tables S4, S5, and **S6**)

Genes (187): AGAP1, AGR2, ANG, ANXA13, AOPEP, AQP3, ASS1, ATP11B, BACE2, BAG1, BSG, BST2, C12orf57, CA9, CCDC200, CCSER1, CD2AP, CD63, CD74, CDC42EP1, CDKAL1, CKAP4, CLDN18, COPZ1, CRACR2A, CREB3L1, CSF1R, CXCL16, DTWD2, DUSP4, DYRK4, EIF4B, EIF5A, EIF5AL1, ELAPOR1, EMP2, ENO1, ERBB3, ETV6, FAM174B, FGD6, FKBP5, FOXP1, FSCN1, GAREM1, GDA, GNAQ, GRK5, GSTP1, H4C3, HLA-DRA, HLA-DRB1, HMG20B, HMGA1, HNRNPA1, HNRNPC, HPCAL1, HSP90AA1, HSP90B1, IFI27, IFI6, IFITM2, IFITM3, IL6ST, INSR, ISG15, ITLN1, JAK2, KRT18, KRT8, LARGE1, LY6E, LYN, MAGI1, MAP7, MAPKAPK2, MBOAT2, MDK, MELTF, MLPH, MRPS35, MSI2, MT-ATP8, MT-ND3, MT-ND4L, MT2A, MTDH, MUC5B, MYDGF, MYO1E, NACA, NAP1L1, NEURL1, NFX1, NLRC5, OAS1, PA2G4, PCBP2, PDE4D, PDIA3, PHB2, PKM, PPFIBP1, PRRC2B, PRRC2C, PSIP1, PSME2, PTGES, PTGES3, PTMA, PTMS, PTPRN2, RAB15, RAMP1, RANBP2, RAP1GAP, RAP1GAP2, RBFOX2, REG4, RHOA, RNF213, RPL12, RPL13, RPL17, RPL18, RPL22L1, RPL26, RPL28, RPL29, RPL34, RPL35, RPL35A, RPL38, RPL4, RPL41, RPL5, RPL6, RPLP0, RPS15A, RPS17, RPS2, RPS7, RPS8, S100A16, S100P, SCAF11, SCNN1A, SEC61B, SERPINA1, SET, SHMT2, SIDT1, SKAP1, SLC1A5, SLC35F2, SPDEF, SPINK4, SRSF11, ST6GALNAC1, STAG1, STAT1, STEAP1B, STXBP1, STXBP5, SURF4, TACC1, TAOK3, TAPBP, TENT5A, TERF2, TESC, TFF3, TIMP1, TMC5, TMPRSS3, TMSB10, TMTC2, TOX, TPI1, TPM1, TXNIP, UBB, UBE2R2, VPS53, XKR6, YWHAE, ZNF618
Column: NIHMS1758707-supplement-14.xlsx-MSI_vs_Tumors_Gene_DiffExp-Gene
Caption: we analyzed whole tumor blocks from 26 additional CRC patients (14 MSI-H, 12 MSS) (**Table S7**)

Genes (50): ATF4, ATF6, ATOH1, BCLAF1, CHD2, CREB3, CREB3L1, CREB3L2, E2F1, E2F2, E2F7, E2F8, ETV7, EZH2, FOXA3, FOXC1, FOXO1, FOXP1, GLI2, HCFC1, HES6, HMGA1, HOXC8, IKZF1, IRF1, KLF3, MAFA, MAX, MYBL2, NFIC, NFKB1, NFKB2, NKX2-2, POLD2, POLR2A, POU2F3, PPARD, PRDM1, RAD21, SPDEF, SREBF2, STAT1, STAT2, TBX10, TBX20, TCF12, TFDP1, TFE3, TFF3, XBP1
Column: NIHMS1758707-supplement-14.xlsx-MSI_vs_Tumors_Regulon_DiffExp-Regulon
Caption: we analyzed whole tumor blocks from 26 additional CRC patients (14 MSI-H, 12 MSS) (**Table S7**)

Genes (184): AHCY, ANKRD10, ANKRD31, AOAH, APCDD1, ARMC9, ASCL2, ATP11A, ATP5F1E, BMP4, BMP7, CARS2, CBX4, CCDC85B, CCT2, CCT3, CCT7, CD81, CDCA7, CDH18, CEBPB, CHCHD3, CLVS1, CPNE1, CPNE7, CSE1L, CSF1R, DACH1, DDX18, DDX21, DDX27, DDX5, DIDO1, DKC1, DPEP1, EEF1A1, EEF1B2, EIF2S2, EIF3B, EIF3E, EIF6, EPSTI1, ERGIC3, ETS2, ETV4, FARP1, FBL, FREM1, FTL, GABRB1, GART, GDF15, GID8, GNG4, GRINA, GTF3A, HM13, HMGB1, HNRNPA1, HNRNPDL, HSP90AB1, HSPD1, HUNK, IER2, IFITM2, IFITM3, IRF2BP2, IRS2, JUN, KCNMB4, KIF5B, KRT23, LAPTM4B, LDHB, MAPRE1, MGAT5, MLXIPL, MME, MTHFD1L, MYC, NAP1L1, NELFCD, NKD1, NME2, NONO, NPM1, NUCLEOLIN, ODC1, PABPC1, PABPC4, PAICS, PALD1, PAN3, PCBD1, PCDH15, PCID2, PHGDH, PMEPA1, POLR1D, POMP, PPA1, PRELID3B, PROSER1, PRPF6, PSMA7, PTK7, QPRT, RAN, RANBP1, RBM26, RELCH, RNF114, RNPS1, RPL10, RPL10A, RPL11, RPL12, RPL13A, RPL14, RPL15, RPL21, RPL23, RPL27, RPL27A, RPL3, RPL31, RPL35A, RPL36A, RPL37, RPL37A, RPL39, RPL6, RPL7, RPL7A, RPL8, RPL9, RPN2, RPS12, RPS13, RPS15A, RPS16, RPS18, RPS19, RPS20, RPS21, RPS27A, RPS3A, RPS4Y1, RPS6, RPS7, RPS8, RUBCNL, SCML1, SERINC3, SET, SLC1A5, SLC3A2, SLC5A6, SLC7A1, SLC7A5, SLCO4A1, SND1, SNTB1, SORBS1, SOX9, SRM, SRSF2, SSRP1, STAU1, STX16, TAF1D, TESC, TGFBI, TGIF2, TKT, TOMM34, TOP1, TPT1, TSC22D1, UBE2V1, VEGFA, YBX1, YWHAB, ZNRF3
Column: NIHMS1758707-supplement-14.xlsx-MSS_vs_Tumors_Gene_DiffExp-Gene
Caption: we analyzed whole tumor blocks from 26 additional CRC patients (14 MSI-H, 12 MSS) (**Table S7**)

Genes (50): ARID3A, ASCL2, ATF3, ATF4, BARHL1, BCLAF1, BHLHE40, BRCA1, CEBPB, E2F1, E2F2, E2F7, E2F8, EGR1, ELF1, EP300, ETS2, ETV7, FOSB, FOSL1, FOXC1, FOXQ1, GLI2, HAND1, HCFC1, HOXA10, JUN, LHX1, MAFG, MYBL2, MYC, NFAT5, NFKB1, RAD21, SAP30, SMARCA4, SOX4, SOX9, STAT1, STAT2, TAF7, TBX20, TCF3, TCF4, TCF7, TFDP1, TWIST2, UBE2V1, XBP1, ZNF697
Column: NIHMS1758707-supplement-14.xlsx-MSS_vs_Tumors_Regulon_DiffExp-Regulon
Caption: we analyzed whole tumor blocks from 26 additional CRC patients (14 MSI-H, 12 MSS) (**Table S7**)

Genes (8): CCL3, CST7, GNLY, GZMB, HAVCR2, IFNG, NKG7, PRF1
Column: NIHMS1758707-supplement-12.xlsx-Human-Cytotoxicity
Caption: than normal stem cells from the same individuals (Figure 2D; Figure S2D; Tables S4, **S5**)

Genes (5): CTLA4, HAVCR2, LAG3, PDCD1, TIGIT
Column: NIHMS1758707-supplement-12.xlsx-Human-Exhaustion
Caption: than normal stem cells from the same individuals (Figure 2D; Figure S2D; Tables S4, **S5**)

Genes (22): CEBPB, CSF3, GSDMB, GSDMD, IL11, IL17C, IL1A, IL1B, IL1R1, IL1R2, IL1RN, IL23A, IL24, IL6, LIF, OSM, PTGS2, RELA, RELB, SOCS3, TNF, TNFSF15
Column: NIHMS1758707-supplement-12.xlsx-Human-Cytokines
Caption: than normal stem cells from the same individuals (Figure 2D; Figure S2D; Tables S4, **S5**)

Genes (14): CCL20, CCL3, CCL3L3, CCL4, CXCL1, CXCL10, CXCL11, CXCL2, CXCL3, CXCL5, CXCL6, CXCL8, CXCL9, SLC12A2
Column: NIHMS1758707-supplement-12.xlsx-Human-Chemokines
Caption: than normal stem cells from the same individuals (Figure 2D; Figure S2D; Tables S4, **S5**)

Genes (31): BST2, CD177, CD74, CEACAM1, CEACAM5, CEACAM6, HLA-A, HLA-B, HLA-C, HLA-DMA, HLA-DMB, HLA-DOA, HLA-DOB, HLA-DPA1, HLA-DPB1, HLA-DQA1, HLA-DQA2, HLA-DQB1, HLA-DQB2, HLA-DRA, HLA-DRB1, HLA-DRB5, HLA-E, HLA-F, HLA-G, IFI27, IFI6, IFITM3, LCN2, PSMB9, SECTM1
Column: NIHMS1758707-supplement-12.xlsx-Human-MHC_I_II_antigen_processing_and_presentation
Caption: than normal stem cells from the same individuals (Figure 2D; Figure S2D; Tables S4, **S5**)

Genes (57): ABHD4, ADAM9, AHNAK, AK1, AKR1B10, ANXA1, ANXA3, AQP5, BMP8B, BOK, CAVIN3, CD55, CLIC3, CRIP2, CXCL16, DAPK1, DCXR, ECM1, ELF3, EPS8L1, FOSL1, GJB3, GSN, HES1, HES4, HSPB1, HYAL1, IL1RN, ITGB4, KIFC3, LMNA, MDK, MSLN, P2RY2, PDLIM7, PDZK1IP1, PHLDA2, PHLDA3, PLAUR, PLCD3, PRSS22, PSCA, RAB15, RHOD, S100A11, S100A14, S100A16, S100A4, SERPINB5, SLC45A3, TACSTD2, TIMP2, TTC9, VAMP5, VNN1, VSIG1, WWC2
Column: NIHMS1758707-supplement-12.xlsx-Human-Fetal
Caption: than normal stem cells from the same individuals (Figure 2D; Figure S2D; Tables S4, **S5**)

Genes (11): ASCL2, AXIN2, CD44, CDX2, CLDN2, EPHB2, LGR5, OLFM4, RNF43, TEAD2, TGFBI
Column: NIHMS1758707-supplement-12.xlsx-Human-Wnt_and_Stem_Cell
Caption: than normal stem cells from the same individuals (Figure 2D; Figure S2D; Tables S4, **S5**)

Genes (18): AHR, ANXA1, ANXA10, AQP5, FSCN1, GSDMB, GSDMD, IL18, MDK, MSLN, MUC17, MUC5AC, PDX1, REG4, RELB, S100P, TACSTD2, TFF2
Column: NIHMS1758707-supplement-12.xlsx-Human-Metaplasia_and_Damage_response
Caption: than normal stem cells from the same individuals (Figure 2D; Figure S2D; Tables S4, **S5**)

Paper: PMC8941949
